Paper: PMC9525769
Source: Rummagene, which extracts columns of genes from supplementary tables. Genes are given as human symbols even where the study used another organism, and not in the table's order.

Column: BMRI2022-4411054.nxml--Name
Caption: genes for subsequent analysis. The top 5 genes ranked by degrees are shown in **Table 4**  Top 5 key targets for degree ranking of PPI networkTP53HSP90AA1MAPK3AKT1MAPK1
Genes (5): HSP90AA1, TP53, MAPK3, AKT1, MAPK1
